Source: Rummagene, which extracts columns of genes from supplementary tables. Genes are given as human symbols even where the study used another organism, and not in the table's order.

Genes (15): ATG10, ATG101, ATG12, ATG13, ATG3, ATG5, ATG7, BECN1, CTSB, MTOR, PIK3C3, RAB7A, RB1CC1, SQSTM1, ULK1
Column: v1.xml-Table_1-HUGO_gene_symbol

Genes (13): BAD, BAK1, BAX, BBC3, BCL2, BCL2L1, BCL2L11, BCL2L2, BID, BIK, BNIP3L, MCL1, PMAIP1
Column: v1.xml-Table_2-HUGO_gene_symbol

Paper: PMC3701722
